Paper: PMC6554399
Gene lists read by software from the paper's tables and supplementary files (Rummagene). Names were converted to human gene symbols, whatever the organism studied; row order is not kept.

Column: 41598_2019_43552_MOESM2_ESM.xlsx-Selected_Targets-Unnamed_1; 41598_2019_43552_MOESM2_ESM.xlsx-Protein_Annotation_GO-Unnamed_1; 41598_2019_43552_MOESM2_ESM.xlsx-Antibodies_experim_annotation-Unnamed_1
Caption: SUPPLEMENTARY EXCEL TABLES
Genes (120): MTHFD1L, CRP, LCP1, CD5L, HOXA9, BLZF1, STX7, LYVE1, FOXL1, MMP1, LIN28B, CCL16, ITGB6, E2F7, KRT19, LAMA1, DGKG, EFCAB3, VCL, TP73, PSMA8, PRRT3, CST3, S1PR1, TTLL5, IGFALS, MYO3A, ABCC11, CEP162, CCL18, IL6, SGMS1, F3, S100PBP, SEMG2, CCND3, NOTCH2, CILP2, PAXBP1, NSL1, IL4, CNDP1, ATF3, TMEM79, SLFNL1, SRARP, SERPINA4, APOL6, SRFBP1, SON, HERPUD1, LCN2, C2, CCBE1, THPO, CCL2, RGN, TOLLIP, DSG2, ACLY, SLC22A2, VWF, RTN2, TMEM126A, SELE, USP26, KANSL2, CRTAC1, BDNF, SUCLA2, EFEMP1, IL6R, LRG1, DNMT3B, IGF1R, MRPL21, FANCD2, FURIN, SETD2, ZNF559, C19orf47, PPL, IL2RA, RASSF1, TGFA, REC8, SIGLEC11, FBLN1, PLA2G5, CXCL8, TP53, SHC1, COG3, CHPF, IRF5, SLU7, SCGB2A1, HABP2, ITGB7, PDE9A, SCNN1A, IL1A, ARID2, NRP2, RGL4, ACOX2, ANXA2, MPPED2, CASP2, FGL1, S100A12, STIM1, IGFBP1, KLK3, IGF1, AMBN, ETS1, S100A6, IGFBP2, RASD2

Column: 41598_2019_43552_MOESM2_ESM.xlsx-Selected_Targets-Unnamed_3
Caption: SUPPLEMENTARY EXCEL TABLES
Genes (119): LCP1, ZNF559, SETD2, S1PR1, NRP2, FURIN, TMEM79, RASD2, DNMT3B, LIN28B, MTHFD1L, IRF5, REC8, KANSL2, SON, CILP2, CEP162, CRP, VCL, F3, NSL1, TGFA, IGFBP2, USP26, E2F7, S100A12, SEMG2, CCND3, SLU7, IGFALS, HABP2, IL6R, MYO3A, LRG1, CCL2, SRFBP1, APOL6, MMP1, C19orf47, EFEMP1, RGL4, TMEM126A, DGKG, ITGB7, SELE, BLZF1, PSMA8, LAMA1, FOXL1, KRT19, TTLL5, CST3, S100A6, SRARP, IGFBP1, CHPF, RTN2, IL4, LYVE1, ETS1, SLC22A2, IL6, RASSF1, HERPUD1, ABCC11, TOLLIP, KLK3, SLFNL1, ACOX2, ATF3, FANCD2, EFCAB3, LCN2, MRPL21, S100PBP, CNDP1, ITGB6, STIM1, IGF1, IL2RA, PLA2G5, RGN, PRRT3, ANXA2, SCNN1A, CD5L, IGF1R, CCL16, SIGLEC11, CCBE1, SCGB2A1, AMBN, IL1A, PPL, HOXA9, ARID2, TP53, FBLN1, PDE9A, ACLY, CASP2, STX7, CRTAC1, THPO, SHC1, SGMS1, BDNF, FGL1, SUCLA2, SERPINA4, MPPED2, VWF, NOTCH2, DSG2, PAXBP1, CCL18, COG3, C2, CXCL8

Column: 41598_2019_43552_MOESM2_ESM.xlsx-Frequencies_of_identification-Unnamed_1
Caption: SUPPLEMENTARY EXCEL TABLES
Genes (1270): IHH, U2AF2, EEF1G, CDSN, SEC22B, SERPINA11, ITIH3, PF4, GPI, S100A12, MST1, SEMG2, H1-0, RAP1B, GSTM3, ACLY, CACYBP, GNAI2, ARPC2, PRDX2, KRT8, SOD2, PRADC1, RPS11, COL6A1, RAB5B, NWD2, FLG2, RPL12, SNRPD1, AGPAT1, FBL, COL1A2, CA1, CST5, KRTAP2-2, ILF2, S1PR1, GGCT, ECHS1, PKM, C1QA, CA6, CTSD, JPT1, HOXA9, IGFALS, ABCG2, FHAD1, ATP5F1D, TCOF1, KRT73, SLC3A2, RACK1, TGM5, RBP4, PPL, CTSG, GBA1, PMEL, AFM, ILF3, CREG1, RPS18, GP1BB, SPRR1A, CSNK1E, TUBB2A, TNPO3, HADH, H6PD, RBM8A, IL4, C1QBP, TUBB, NCBP2AS2, BLZF1, FH, SPP2, C1QC, RPL14, CUL1, CST2, TOP1, RPS9, MYL5, PF4V1, PRG2, CFD, LGALS1, KRT23, CTNNB1, CFHR2, CCT8, RRAS, CS, LYAR, CCT5, EXT1, PDAP1, KRTAP11-1, HLA-A, BMP6, RPS15A, PPIA, APOC4, SLFNL1, HSPA5, CAPZA1, RAB8A, RPS16, PTPRD, PSME3, RGL4, ACTR2, RPL3, KRT35, HNRNPA1, LTF, UCHL1, APOC1, PDIA4, CCT4, PLA2G2A, CFL1, NACA, MYL12A, ITGA2B, HPR, GLUL, VARS1, CEBPZ, SVEP1, NEDD9, ETFA, OIT3, KRTAP1-3, ATP2A3, RPL32, TTR, RPS6, MUC5B, SPRR2E, GLRX, PDCD6, HNRNPA3, BDNF, ARF4, SCGB1D1, VWF, PLOD3, PSMC6, CRNN, H2BC14, PSMD2, GRN, IGFBP1, IDH2, SELENOP, PARVB, SPTBN2, PUF60, GPRC5B, TCP1, BASP1, PRDX5, CYB5R3, GSTO1, LDHB, SOD3, THBS1, PRR27, RTN2, PLEK, ETF1, KRT6A, GNB1, PLTP, SPTAN1, KRT83, APOC3, DMKN, CPS1, COX4I1, FGL1, PSMB3, ACTN4, OR2T7, ATP6V1E2, KRTAP3-3, IGLL1, KRTAP3-2, TNNC2, PLD3, GP2, CTSV, MAPRE2, MYH4, PSMA7, APOA1, ARCN1, GSTM2, KRT85, RPL13A, HNRNPM, TRIM29, TREX2, SNRPD2, NEU2, TFG, NPM3, CCT6A, RPL9, HLA-C, EIF2S1, HPX, ACTN2, PKP3, GPNMB, KRTAP13-2, FETUB, RARRES2, IGFBP3, S100A14, CAVIN2, HBA1, AHCY, PPBP, VIM, SERPINB8, APOL1, ZNF559, MTHFD1, RAB7A, APOA5, RAB1A, MUC16, DNMT3B, LASP1, SSBP1, PGM1, RPL13, DDX17, TPM2, CANX, PSMD14, TPT1, ITGAX, CD14, TRHDE, GSN, HSPA1B, TPM4, NID1, FCN2, IL1RN, HSPG2, C7, TSKU, CHMP4B, PTMA, CPA4, PLEC, KRTAP4-6, ZNF546, SLFN11, EIF3M, PTBP1, ACO2, STMN1, F12, NQO1, DES, DBI, YWHAE, LIMS1, DERA, ITLN1, KRT18, COMP, WARS1, ADH1C, S100A11, HBB, RPL18, RPS12, SERPINC1, FABP3, TUBB3, RAB18, TUBB4B, C9, SERPINH1, ALDH1A3, TMED9, NOTCH2, ALOX12B, PI3, MYL1, OXCT1, VSIG8, RPL37A, PLIN1, CTSB, TWF2, PGK1, YWHAG, ENO1, JUP, TRA2B, CAND1, IGFBP4, AP2B1, TGFBR3, SELE, CEP162, CCT7, CD81, PPIE, HADHA, HMOX1, PRG4, MVP, XRCC5, ALOXE3, MASP1, APOA4, ATP5F1B, LIPG, SYNCRIP, PHB2, RGN, FLG, EEF2, SHMT2, KRT25, SNRPA1, AMY1A, KRT82, GNG12, SFPQ, UGP2, CFH, GLUD1, BSG, EZR, PPIC, S100A10, XRCC6, ALDH16A1, PCYOX1, KLK3, SRARP, GBE1, CAP1, PLIN2, MYH7, CCL16, PAGE1, SERPINB2, TPI1, PA2G4, BANF1, DSC2, SLC25A5, WDR1, PGLYRP2, GAPDH, SCGB3A2, ITGB4, MMP2, TPM3, HRG, RAB6B, LCN1, TPP1, LCN2, RPS4X, MCM9, SLC1A5, CD36, STAG1, MYH14, LPO, CD59, HMGB2, RELN, LAMP1, PPP2R1A, FEN1, KRT27, CNFN, DNAJB9, PRKDC, SPCS3, S100A2, KRT6C, CNBP, KRTDAP, LONP1, MIF, NT5E, MYL11, CSN2, CP, MAGEC1, RETN, FCGBP, ATP5MG, PON1, UBA52, APOA2, ARHGAP17, TIMP3, CLPX, ABCC11, SYPL1, IVL, PSMB2, SLC7A5, PM20D1, CCDC180, H2AC14, SERPINA5, KRT71, FUCA1, BPIFA2, EIF3J, RPS2, PPP1CA, PRDX3, C4BPB, SLC4A1, ERAP1, CCND3, RPL5, RPL28, GPD2, TGM2, CPN2, PSMA6, NAMPT, CDH1, B4GALT1, TMSB4X, TARS1, QSOX1, KLK10, C2, PRDX4, KRT3, DCN, KRT6B, ELANE, ALDOA, CSRP1, APMAP, RPS24, RSU1, DBH, NEB, MUC15, ANG, RPS7, ACOX2, RAB2A, DNAJC3, A1BG, COL11A2, RPL7A, ENPP2, RPL23A, ANGPTL3, S100A7, EHD1, EPPK1, AMBN, PDCD4, CSTA, HSD17B10, NME1, ACTR1A, GGH, CPNE8, TUBB1, ZG16, HNRNPU, IL36G, C19orf47, TUBB2B, MASP2, DSG3, APOM, IDE, FCN3, HSPA9, PLS3, PSMB1, RPLP1, TRAP1, KRT33B, AKR1D1, SSB, COL5A1, PRSS8, ATP2A1, FBLN5, YWHAB, ME1, GPLD1, UBE2I, CLTC, MYH13, H1-5, PDIA3, KRT79, TPM1, SPRR2G, SERPINB1, GPX3, HSP90B1, OS9, AHNAK2, RPS17, RPL22, FANCD2, SELENBP1, PYGM, MYL3, RNH1, PSAP, KRT15, KRT5, CRIP2, ACOX1, RPL11, FN1, TBC1D10C, TUBB8, HSPA8, CSNK1A1, SFN, CALU, FCN1, CKAP4, SLURP1, ITIH4, BCHE, LMNB1, ACTN1, LYPD3, CAPZB, ALDH3A2, SQOR, RBMX, PSMD7, THPO, MACROH2A1, HNRNPR, HSPB1, DUSP14, TACSTD2, NPM1, HSPD1, ERP29, CLIC4, KRTAP10-1, SIGLEC11, CCDC146, ASAH1, PCBP1, MYL2, ITGB1, RAB27B, KRTAP13-1, IQGAP1, HHIPL2, SOD1, SLC25A3, HAL, CSTB, RPS23, KRT72, PSMA2, EPB42, FLNA, PABPC1, LBP, HTRA1, CST1, PNP, PSMD1, FASN, FBLN1, B2M, AK2, SPRR3, ARF1, ERH, DMBT1, KRT81, RPS26, SLC2A1, PGLYRP1, VAT1, SERPING1, EIF3F, HNRNPH3, AKR1B1, KRT76, DHX29, ING4, CHMP4A, KRT33A, CAPZA2, ARG1, VDAC1, SF3B2, NONO, SLC16A1, PRR4, RPL21, CRP, VDAC2, VTN, MT-CO2, ACTN3, RPS14, MYH9, S100A16, M6PR, LCAT, PON3, KRTAP3-1, GLIPR2, PRSS23, CST3, PDIA6, FGA, SAR1A, PFN1, GDPD3, HYAL1, COL1A1, VCP, C8B, CAPG, CYP4F22, NEO1, NELL2, MAN2B1, FUBP1, SLC26A2, IPO9, INHBC, HYOU1, NOP56, USP5, LCP1, RPS15, PPIB, PGRMC1, CCL18, ILK, CCL28, ALDOC, PSMB6, ASPN, EEF1A1, FAM20C, C4A, SPTLC3, DSP, EIF3A, RPN1, PDLIM1, H2BC21, KRT24, H1-4, ADRM1, FGG, COX7A2, LMAN2, KRT16, CD5L, SERPINB6, ANXA5, ACTBL2, ASPRV1, KLK7, STX7, NPEPPS, PGAM1, F9, KRT78, SERPINA12, MGP, H2AZ2, CTTN, EIF3C, KRT4, F10, PLOD1, NSUN2, PHB1, IGF2, PSMB5, AKR1C3, OLA1, PRKCSH, RPL27A, EEF1B2, SERPINB5, TFRC, RPL30, S100A8, BPIFA1, SERPIND1, CLDN5, CORO1A, GC, EIF4A1, PIP, HSD17B4, MAT2A, IGF1, PC, DYNC1H1, HRNR, TGFBI, BTD, COLEC10, APOB, GNB2, ANXA1, LACC1, MSLN, RPS27, HNRNPA2B1, TNPO1, PRH1, MBL2, PRDX6, C1QTNF3, SERBP1, GOT2, SORD, LEP, LGALS3, ITGB3, KRT77, PSIP1, BLMH, RASAL2, SLPI, GNA14, YWHAZ, KRT10, NPRL2, DSTN, MYL6, APCS, SPRR2D, MCM7, MYH2, TGFB1, FBXL16, G3BP1, FKBP4, SCGB2A1, SAA4, IL6R, DYNLL1, RPSA, TLN1, PHGDH, HSP90AA1, LRRC59, DARS1, EIF6, RASSF1, ALYREF, RUVBL1, PKP1, MDH2, CALML3, KRT34, LTBP1, ATP1A1, PLK4, F5, SCGB3A1, SHBG, CST4, CAMP, IMPDH2, ACTB, CFHR5, MPST, TGM1, NDUFS2, RNASE4, ANGPTL6, CLU, ITGB7, C6orf58, SNRPE, EXT2, TUBA1B, SULT2B1, HSPE1, KRTAP4-1, ENDOU, F13B, TALDO1, RBM39, KRT14, HSP90AB1, CFI, ALDOB, CBR1, CD34, SLC25A6, LMAN1, PPP1CB, C5, ENO3, COL2A1, NAPA, ATRN, EVPL, CASP2, GYPA, ALB, ZG16B, SPP1, ACTR3, KRT7, ESD, A2M, BTN1A1, APOD, CRIP1, CHI3L1, H3C15, C8A, CETP, APOC2, HNRNPH2, YWHAQ, MMP1, DDX39B, A2ML1, FLYWCH2, HSPA4, RPN2, EFEMP1, H4C1, RPS3A, PARK7, HSPH1, RPL23, KNG1, UBE2N, NME2, RPS28, NRP2, SNRPD3, LGALS7, STX11, ATP2A2, HNRNPC, SELENON, MTTP, CFB, AGT, PAICS, KRT12, KIF20B, PAPOLA, LRP1, PSMD11, PCSK9, TTC5, SERPINA3, RPS25, CSE1L, SERPINF1, SIGLEC16, CA2, XDH, IGF1R, HNRNPAB, ITIH2, TKT, ANXA4, POF1B, CPB2, TP53, S100A9, PSPH, CASP14, LCE3D, STOM, SAA2, YBX1, C1R, HABP2, FLNB, ZYX, CFHR1, FERMT3, KRT75, CRABP2, AKR1A1, SDR42E1, HNRNPK, HNRNPH1, TNXB, PLP2, CLIC1, HSPA6, BTF3, SERPINA7, COPS3, LUM, FLNC, MSN, PZP, C4B, SRSF7, MYH1, PPFIA3, ARPC4, GCN1, AHSG, SDR9C7, PLG, AARS1, MANF, ECH1, SERPINB4, NFS1, MINPP1, LACRT, IL18, PEPD, DCD, LMNA, APOBEC3A, FABP7, KPLCE, CASQ1, EIF2S3B, MFGE8, TNC, TBCA, TTN, UBA1, EMILIN1, SERPINF2, RPL24, SNRNP200, HP, LRRC15, ARID2, NUCB1, KRT80, APOH, SERPINB3, CALR, DHX9, TIMM13, PLXDC2, STIM1, SAA1, AMBP, HCK, HSPA2, MMP3, KRT36, ALDH2, KRT31, RPL31, COLEC11, IGFBP2, PRRT3, LDHA, SBSN, C6, CTSH, SND1, F11, RAC1, RNASE7, CALM1, DDX21, TUBA8, FSCN1, FURIN, P4HB, HNRNPL, TUFM, RPL10, RPL18A, SERPINA4, HMCN2, COL18A1, KRT86, TAGLN2, ADAMDEC1, NCCRP1, RPL6, MYH8, PTHLH, KRT17, MAN1A1, LRPPRC, F2, CAT, SRSF3, BLVRB, TNNC1, KRT9, RPS19, GOT1, GSTP1, C1GALT1C1, CDC42, BRCA2, ERO1A, IDH1, AKAP12, COL6A2, TGM3, SERPINB12, F8, YBX3, PCBP2, RDX, LPA, ITGB6, PSAPL1, KRT40, PCNP, ASIC4, SLC2A14, C4BPA, DSC1, ARPC3, KPNB1, MDH1, SSR1, ANXA8L1, CDC37, APOF, HNRNPF, PRSS3, ATP6AP2, DSG2, C1QB, LYVE1, SUB1, DSG1, ORM1, PSMA1, ACO1, CALML5, TGFA, CIDEA, RPL4, CKM, RPL15, TF, EIF5B, TOMM22, PABPN1, HLA-B, KRT84, LGALS3BP, MMP9, CD44, VCL, ACADVL, CD9, AZGP1, CFP, KPNA2, MYH10, TXNDC5, DDX5, SERPINA6, RPL7, RPL26, TYMP, SUMO2, MATR3, TUBA1C, KRT19, ACTG1, FHL1, RTN4, ECM1, PIGR, PRDX1, JCHAIN, RPL8, BGN, HADHB, C3, G3BP2, LAMP2, GART, HGFAC, GANAB, SNAP23, EEF1D, RPS13, ANXA2, SRSF1, F13A1, OGN, RPLP0, SMR3B, CELSR2, ADIPOQ, SSRP1, SSR4, EIF4A2, TXN, RPS10, SPRR2A, VDAC3, SUPT16H, ARF5, RAB11B, PSMC2, C8G, CCT3, S100A6, DSG4, KRT39, SRL, TUBB6, SCNN1A, KCTD12, NAP1L1, CCT2, KRT2, IGLL5, APOBR, GET3, RNPS1, EIF4B, LY6D, CHID1, AIMP2, IARS1, MYOZ1, CTSA, KRT13, DEFA3, MYH6, CLC, ACTA1, YWHAH, PCOLCE, PROS1, GRXCR2, ABHD10, SPRR1B, SF3B3, YARS1, CRYAB, RHOA, RPS5, COL6A3, SERPINA10, RRBP1, AZU1, FUS, CNDP1, KRT1, COPZ1, SIL1, GP9, PSMD5, EXTL2, BPIFB1, KPRP, MRC2, VASP, STIP1, NUDC, CKMT1A, PRSS1, EIF4G1, DSC3, NUCLEOLIN, CHD3, CPN1, TMED10, LRG1, MMRN1, RPS8, LAMB3, RPLP2, ORM2, SH3BGRL3, DDX3X, PSME1, PSMA3, B4GALT5, SERPINB7, FGB, THBS4, GDI2, CLEC3B, ANXA3, FABP5, EIF4A3, KLKB1, DDT, RAN, CAPN1, RPS20, RPS3, TPD52, FAU, APOE, ARHGDIA, HNRNPD, PEBP1, RAB10, SET, C1S, CST6, GSDMA, CAD, TMEM263, GP1BA, SERPINA1, CRTAC1, OPRPN, SELENOF, EIF5A, MAP4, RPL19, KRT32, FARSA, ITIH1, AHNAK, RPL34, PPP2CA, MPO, TUBA4A, LYZ, RCN1, MYH3, LPL, LTA4H, SEMG1, TUBB4A, ATP5F1A, PSMA5, RPL17, APOBEC2, BPIFB2, EPRS1, CXCL8

Column: 41598_2019_43552_MOESM2_ESM.xlsx-Batches_Kruskal_Wallis_test-Unnamed_1
Caption: SUPPLEMENTARY EXCEL TABLES
Genes (412): HSP90AB1, RAB1A, PEPD, ANGPTL3, SIGLEC16, ENO1, SAR1A, GPX3, RHOA, FCN2, ABCG2, SLC4A1, C4BPA, FLNA, ASIC4, IGF1, SERPIND1, APOL1, APOC3, MYH14, FLG2, SERPINA4, CP, CLU, SAA4, ITLN1, CALML5, SIL1, B4GALT5, RPL11, F13A1, KIF20B, CA1, IGFALS, PLTP, KRT18, TTR, PON1, SPRR2E, CA2, KRT4, AMBP, CFI, KRT72, A1BG, CD5L, APOF, CSTA, KRT77, C8B, CAVIN2, GSDMA, TGM3, SBSN, HRG, MYL12A, FCN1, F12, ACTN1, C1R, BGN, HSP90B1, FN1, MUC15, CCT3, CAMP, CLEC3B, H2BC14, CFHR5, STOM, RBP4, CETP, TFRC, C1QC, LIMS1, EPPK1, MYL11, SELENOF, DSG1, PROS1, FUCA1, A2M, SERPINB12, GNB1, KRT31, PPIB, GANAB, TNXB, C3, SAA1, YWHAE, H1-4, CD14, FERMT3, FASN, PKM, CALM1, GP1BB, SLC2A14, AMY1A, SERPINC1, SERPINF1, VTN, SLFN11, RAB7A, LTF, HPR, PDIA3, TKT, MGP, ARHGAP17, AZGP1, F10, DSP, LGALS7, AGPAT1, FBLN5, AHSG, ENPP2, CPN1, RNASE4, ALDH16A1, SERPING1, GP2, BPIFB1, HRNR, APMAP, DNAJC3, C7, ANGPTL6, VIM, CKM, FABP3, ORM1, TSKU, APOC4, PCYOX1, ARG1, KRT73, HSPA8, LIPG, TPM1, APOB, FGA, FLG, THBS1, HSPA5, TGM1, SERPINA10, KRT78, APOA5, APOH, TBC1D10C, APOM, C4BPB, APCS, FGL1, KRT36, P4HB, BLVRB, KRT14, HPX, COL6A3, MYH6, COL18A1, TIMP3, KRT86, KRT80, DSC1, TUBA4A, CLIC1, S100A14, MAN1A1, CAT, H2AC14, APOE, MASP2, CDSN, C4A, PLEC, LPO, XDH, IDH1, PCOLCE, HBB, C5, GAPDH, F11, PRSS1, PPBP, ORM2, JCHAIN, PPIE, PTHLH, GPLD1, IVL, KRTDAP, OIT3, S100A8, SERPINB8, TNC, LUM, KLKB1, SPCS3, CTNNB1, HABP2, THBS4, GSN, EFEMP1, KRT1, LPA, JUP, NCCRP1, EEF2, S100A9, CFL1, PLG, CELSR2, GC, GP1BA, SPTBN2, ITGB3, KNG1, GSTP1, F13B, FCN3, SAA2, C1S, GSTM2, ADIPOQ, SERPINA7, COL1A2, VCL, DCN, COL1A1, PLXDC2, ITIH2, CHMP4A, F9, TUBB4B, DCD, APOA1, ITIH4, MSN, HTRA1, RAC1, PF4, TUBA1B, DEFA3, LDHA, BTN1A1, PIGR, RPS3A, C6, TXN, LMNA, SPRR1A, RELN, LBP, KRT2, ARF1, CPB2, CORO1A, C2, GDI2, KRT13, MMP2, SFN, PLEK, APOA2, LPL, PON3, CHMP4B, CD9, GGCT, FGB, CASP14, MMRN1, LDHB, SERPINB3, S100A7, HHIPL2, CD36, C4B, OGN, MBL2, ANXA2, BLMH, FGG, CPN2, TUBB1, COLEC10, SPTLC3, C1QA, SERPINA1, F2, PGK1, KPLCE, YWHAZ, PFN1, CRP, F5, PKP1, SERPINF2, C8G, ALDOB, CNDP1, COL5A1, KRT10, PZP, TAGLN2, MYH7, TUBB, HSP90AA1, KRT17, AFM, AGT, COL6A1, NRP2, ITIH1, CFB, MYH1, APOC2, C9, MYH9, COL6A2, HBA1, NCBP2AS2, MYL6, PRDX1, TF, SHBG, RNH1, GLIPR2, RAB10, FBLN1, DNAJB9, ALB, B4GALT1, PLIN2, APOC1, TPM4, HSPA1B, ITIH3, APOD, PIP, SERPINA6, B2M, RAP1B, LYZ, TTN, H4C1, ITGA2B, CFH, NUCB1, KRT85, LCAT, ACTB, HP, TGFBI, TLN1, GNAI2, ACOX2, HSPB1, KRT16, EEF1A1, CAP1, TPI1, ATP5F1A, RAB18, SERPINA3, KRT6A, APOA4, VWF, PPIA, FABP5, PRSS3, KRT76, TPM3, HSPA6, QSOX1, KRT5, PRG4, RAB6B, CDC42, WDR1, H3C15, ANXA5, ANXA1, KRT9, LGALS3BP, PGLYRP2, TPM2, ACTA1, KPRP, ALDOA, CRTAC1, UBA52, C1QB, IGLL5, FCGBP, SELENOP, LRG1, COLEC11, RAB11B, MFGE8, C8A, CTSD, PRDX2, SPP2, PNP, AHNAK

Column: 41598_2019_43552_MOESM2_ESM.xlsx-z-scores_2_5-Unnamed_6
Caption: SUPPLEMENTARY EXCEL TABLES
Genes (672): ACTN1, NELL2, SLPI, SVEP1, TGM5, HNRNPK, BGN, ALDH1A3, S100A9, HMGB2, NCCRP1, CCT3, SERPINA3, S100A11, RPS18, VCL, ITIH3, SERPINF2, C8G, C9, SELENOP, YWHAZ, SPRR2E, ENPP2, ENO1, SELENON, CFH, CCDC180, ARG1, GANAB, LCN2, GP1BA, NUCLEOLIN, SND1, CPA4, FUCA1, GCN1, CD36, VWF, BLVRB, TOP1, MYH7, BTN1A1, DNMT3B, CHMP4A, FABP3, SAA1, SIGLEC16, CCT8, SPTBN2, GBA1, AHNAK2, TUBB2B, RPL8, PRDX1, COLEC10, SLFN11, H1-5, FCGBP, F13A1, TNC, SPP2, PKP3, CASP14, THBS4, MAP4, KCTD12, KRT76, CCND3, TMED10, IGF1R, APOC4, FANCD2, CRIP2, SERPINA1, RGN, S100A14, PGK1, SCNN1A, COL5A1, C8A, DSG1, TFRC, S100A6, PSMA2, ECM1, CLEC3B, CAPZB, SERPINB3, CLIC1, XRCC6, C7, PPL, C2, AHSG, SPCS3, LYVE1, RPL11, COL1A2, EPPK1, IGF1, RPS14, HSP90B1, KPRP, ASAH1, GP1BB, MUC15, RAB7A, PFN1, YWHAE, DHX9, FBLN1, TUBB, PSMD11, IVL, RPS12, APOE, MAN2B1, IGF2, GSDMA, FHL1, COL6A1, EZR, TF, KRT1, GPRC5B, CD34, PHGDH, MPO, CRABP2, C4BPA, GAPDH, FN1, MYL6, ORM2, MMRN1, HSPA8, RAB18, RTN2, DARS1, LMAN2, PDLIM1, ACTN4, DSP, F13B, SH3BGRL3, BANF1, KRTDAP, SERPINB8, SRSF1, ALDOB, SERPINA12, PCYOX1, MBL2, DSG2, LEP, CTSD, TPM1, C1QB, TTR, BPIFA2, CDH1, SBSN, ADIPOQ, RAB10, CFHR5, PLXDC2, FAM20C, PGLYRP1, ANXA4, PHB1, ETF1, MSN, PLEK, SLC25A6, LBP, KRT6C, TP53, PSMA5, AIMP2, ALOX12B, RELN, PDIA3, FGL1, SDR42E1, MFGE8, IGFBP1, CNDP1, CKM, ABCC11, F11, CAT, LIPG, C19orf47, CHID1, SEMG2, BPIFA1, LCAT, SLC25A3, PLIN2, KRT12, LPA, PSMA6, ZYX, CD5L, PM20D1, NOP56, FKBP4, ALB, MMP1, CALML5, TIMP3, IGLL1, TYMP, HPR, AGT, KRT9, TNXB, KRT34, TLN1, AGPAT1, C1S, SCGB2A1, PIGR, C4B, APOC1, PC, CFB, NCBP2AS2, PDIA4, H1-0, CSTA, HLA-A, TRHDE, ABCG2, ACTB, SERPINA10, SPRR1A, CCL16, DMBT1, BTD, CLU, DYNC1H1, OS9, PPFIA3, APOM, FGB, PF4, TGM1, SORD, GNB1, ANGPTL6, ATP2A1, RGL4, PON1, PDCD6, GLUL, PCSK9, RPL7A, KLK10, PPBP, APOF, TGFBR3, C1GALT1C1, SSR1, MYL2, SERPINA6, SIL1, DES, PTHLH, DBH, BCHE, PGAM1, C1QBP, C1QA, KRT14, IL36G, SNAP23, ANGPTL3, APOC3, DNAJC3, ZNF546, KRT5, HPX, PLIN1, APOB, ECH1, MYH14, APOC2, ADH1C, HHIPL2, RNH1, LONP1, MYOZ1, THBS1, ATP6AP2, S100A12, LUM, ATRN, CST3, IL1RN, LYZ, DHX29, CRNN, ALDH2, VTN, LCP1, A2M, RNASE7, SAA2, F12, SCGB3A2, PCOLCE, B2M, MYL1, TUBB4B, TGM2, SELE, CRP, CFI, FGA, APOA1, SERPINB5, DNAJB9, APOA5, ITGB3, HABP2, CFL1, EXTL2, SLC7A5, APOL1, DUSP14, ITLN1, CXCL8, CPN2, LRG1, GRN, CAP1, ARID2, TUBA1B, CTNNB1, S1PR1, TUFM, F9, NRP2, AMBP, AZGP1, CRTAC1, SCGB3A1, C1QTNF3, FARSA, PLEC, HGFAC, DERA, HSPA5, ASIC4, ZG16B, UBA1, RPS3, ACTN2, CYB5R3, CTSA, RPLP2, CD9, LAMP1, GGH, TNNC2, SERPING1, ITGA2B, IGFALS, GSTM2, CCL18, TSKU, PPIB, FGG, VDAC1, RRAS, SLC4A1, KRT8, KRT72, NOTCH2, RASSF1, EIF5A, SLC2A1, KRT85, KRT16, DSC1, MYH1, RPS15A, PPP1CB, S100A2, COL6A3, PEPD, P4HB, GRXCR2, CDSN, PRDX6, S100A16, MYH6, APOA4, CA6, SERPINA4, KNG1, KLK7, PRSS3, F5, KRT13, AMBN, ITGB1, GLIPR2, BLMH, GLRX, GBE1, C4BPB, PSAPL1, NEDD9, PPIA, FERMT3, NDUFS2, HSD17B10, CELSR2, PKP1, CD81, DCN, UGP2, SDR9C7, CAVIN2, KRT77, PROS1, F10, TNPO1, C6, ARPC2, MTHFD1, ATP5F1A, ACO2, KRT73, SEMG1, ANXA1, AFM, ALDOA, COL18A1, EEF2, RETN, LPO, BLZF1, KPLCE, ITIH2, GC, PLG, CCL28, PA2G4, GPX3, CAMP, A1BG, CFHR2, TKT, APOH, CAPZA2, TGM3, TRIM29, ITIH4, TPI1, STX7, XDH, PSMB2, JUP, LGALS3BP, ALOXE3, SERPINA7, MDH2, CORO1A, NAMPT, F2, LCN1, CSNK1A1, CANX, SFPQ, TBC1D10C, HNRNPH2, CCT2, LACC1, HP, TGFBI, ITGB6, MTTP, OIT3, BPIFB1, CETP, LGALS7, RBP4, RPL23, COL11A2, HOXA9, SOD3, CALR, SERPINF1, CALU, LTBP1, PZP, CP, PLK4, HADHB, PGLYRP2, SYPL1, FASN, SHBG, CDC42, ANXA5, F8, ITGB7, HSPG2, LDHA, APMAP, KRT86, CFHR1, HSP90AB1, ORM1, CS, ARHGAP17, MAPRE2, RPS2, CACYBP, PKM, HTRA1, HRG, IDH1, PRKDC, ERO1A, LMNA, JCHAIN, ADAMDEC1, STOM, CD14, FCN2, MYL11, PPIE, AARS1, RPS3A, CFP, HSPB1, GPLD1, SPTAN1, YWHAB, TFG, GDI2, SF3B3, HNRNPD, RPS25, FCN1, CTTN, FLG2, APOA2, RPL10, TXN, IL6R, CHD3, RNASE4, EXT2, LMAN1, TTC5, ITIH1, MAN1A1, KIF20B, MGP, PRADC1, GSTP1, ACTBL2, CFD, HAL, SLC25A5, GP2, PRG4, DMKN, NSUN2, KRT2, KRT6A, MYH9, SRARP, WARS1, CALM1, B4GALT1, HADHA, SERPIND1, PAPOLA, SIGLEC11, ALDH16A1, LTF, ARF4, VCP, EXT1, HNRNPL, DCD, APOD, OGN, TTN, MYH10, KRT78, PSMB6, GSN, H4C1, DDX5, GP9, SERPINB12, MMP3, CST1, SLFNL1, IL4, FH, LAMB3, TMEM263, C5, KLK3, THPO, HRNR, TGFA, CD59, C1R, PEBP1, S100A8, FLG, PIP, FURIN, KRT4, RSU1, COMP, HSPD1, COL1A1, EFEMP1, HNRNPU, CPB2, RACK1, STIM1, ACTN3, IHH, ACLY, MYH2, KRT10, ATP1A1, MMP2, CEP162, IGFBP3, KRT17, SERPINC1, RHOA, SFN, C3, PRH1, PNP, TBCA, FCN3, C4A, TPM4, GPI, C1QC, MMP9, RPL23A, APCS, PRDX4, CPN1, VIM, PRRT3, RPS16, SAA4, CASP2, HNRNPA2B1, NUCB1, COL6A2, MASP1, IGFBP2, C8B, KLKB1

Column: 41598_2019_43552_MOESM2_ESM.xlsx-List_of_Peptides-Unnamed_3; 41598_2019_43552_MOESM2_ESM.xlsx-List_of_Peptides-Unnamed_16
Caption: SUPPLEMENTARY EXCEL TABLES
Genes (65): STX7, DNMT3B, IGF1, VWF, TGFA, MMP1, S100A6, VCL, LYVE1, STIM1, RTN2, SCNN1A, TP53, CEP162, EFEMP1, AMBN, CRTAC1, DSG2, BDNF, IL4, IGFALS, CCND3, FGL1, ITGB7, PRRT3, BLZF1, LRG1, THPO, KRT19, RGN, CASP2, LACC1, PPL, SELE, IL6R, IGFBP2, IGF1R, ACOX2, FANCD2, S100A12, LCP1, SRARP, SERPINA4, SIGLEC11, HABP2, CXCL8, CCL18, HOXA9, S1PR1, RGL4, CNDP1, NOTCH2, SLFNL1, ZNF559, NRP2, ABCC11, FBLN1, ARID2, ANXA2, ACLY, IGFBP1, RASSF1, CCL16, C19orf47, ITGB6

Column: 41598_2019_43552_MOESM2_ESM.xlsx-Catalog_and_Lot_numbers-REAGENTS_CATALOG_AND_LOT_NUMBER
Caption: SUPPLEMENTARY EXCEL TABLES
Genes (18): C2, FBLN1, CCL2, CST3, LCN2, DERA, IGF1, IGF2, STX7, FURIN, CRP, BCHE, IL1A, CCL16, KLK3, IGFBP2, F3, CNDP1

Column: 41598_2019_43552_MOESM2_ESM.xlsx-Antibodies_against_same_protein-LIST_OF_ANTIBODIES_RAISED_AGAINST_THE_SAME_PROTEIN_AND_CORRESPONDENT_ENRICHED_AND_CO-ENRICHED_PROTEINS
Caption: SUPPLEMENTARY EXCEL TABLES
Genes (24): CXCL8, FGL1, FANCD2, SRFBP1, CNDP1, FBLN1, CRTAC1, IGFBP2, HOXA9, MMP1, FURIN, TP53, IL6R, STX7, AMBN, LAMA1, IGF1R, CCL16, EFCAB3, IGF1, EFEMP1, NRP2, ANXA2, KANSL2
